Gene lists read by software from the paper's tables and supplementary files (Rummagene). Names were converted to human gene symbols, whatever the organism studied; row order is not kept.

Genes (5): ADAM9, CCN4, EPHB4, LGALS12, STMN1
Column: 12953_2016_94_MOESM3_ESM.xls-Genes-Table_S3_Final_selected_genes_by_microarray_analyses

Paper: PMC4788929
